Paper: PMC9732137 (part 13 of 14)
Source: Rummagene, which extracts columns of genes from supplementary tables. Genes are given as human symbols even where the study used another organism, and not in the table's order.

Column: mmc5.xlsx-SKCM-Name
Caption: Supplementary data 5
Genes (1259): PRSS21, ACKR2, SCGB2A2, JCHAIN, SPDEF, EXO1, PPP1R13L, GRHL3, KCNA2, ELN, WEE2, ACKR1, STAT1, KLK1, IL36R, CDCA5, HSD17B2, CABLES1, TXNIP, PDE3B, CCNA1, PTPN7, HLA-DRA, KLRF2, KLF5, CITED1, NDC80, SLC1A2, TNFSF11, TNS3, CEP55, PTPRC, OCA2, IL23R, C4A, IL13RA2, PRSS1, ABCA4, NEK6, GP6, CYP17A1, NPR3, IL1R1, CALR, KRT10, PTPRH, FPR2, BMAL1, BLM, PTPN3, PTPRF, ALOX12, HRG, IBSP, CAMK4, TAL1, DTL, RAD54L, TNFRSF17, DEFA1B, PKP1, STEAP4, FGFR3, TMPRSS6, CBLC, BUB1B, H2AZ1, PNLIPRP2, AQP2, ACTG2, SH2D3A, BCL11A, LGR6, SH3GL3, MMP8, CDH7, TPH1, CCL5, FCGR1A, KSR1, RSPO1, CXCR3, TUBB, AGTR1, LAMA5, MAGEL2, BTG2, AOC1, ACVR2A, CYBA, FGFR2, LEF1, LHCGR, ZNF750, ASPM, NFIL3, TRDN, PKP2, TYROBP, FLG, CTNNBIP1, PRL, FCER1G, HLTF, CDCA2, ANO1, RXRA, CD28, TMPRSS2, TGM1, SPC24, CHMP4C, RNF144A, PARP1, NLRP7, A2M, GRB14, LY86, VIPR2, CCL27, PGLYRP3, CLDN16, UBE2C, ADAM12, EPHB6, CENPA, CARD18, KRT2, NPAS4, GLS2, CACNA1H, WNT3, ADM, ASIP, SLC2A1, SKAP1, DLX5, MYBPC3, CTSE, NRXN2, S100B, CCR5, MBP, NHERF4, C1QC, ISYNA1, ADH1B, ITGB6, ABRA, EDN2, PLXDC2, SPP1, WWC1, TPO, BTLA, ETS2, SEMA3B, EFEMP1, MRGPRX2, GAPDH, SIT1, ELF3, ACAP3, CDA, SDC1, CCL8, NECAB2, SYN2, CRYBB1, CCKBR, GBP1, IFI35, NUAK1, NDEL1, CLIC3, CXCL8, C2, TK1, CBX3, ICAM3, COL2A1, MMP13, ANKRD1, ZIC2, MSC, GREB1, SERPIND1, GABRG2, RRM2, HSPA8, CA4, L1CAM, ACR, SKOR1, MSR1, PIK3CG, FLOT1, FGF22, CRISP3, SCGB1D2, PNOC, LGR5, HOMER2, ADAMTS5, DUSP1, SERPINB2, FZD9, KCNG4, PLA2G2A, PRKCQ, SPAG4, SHANK2, MMP11, KIF2C, ASAP3, FSD1, TRPV3, SLC22A11, IL20, NTF3, SNX8, OCLN, BATF2, CEACAM1, PAX5, BRSK2, LINGO1, AGT, POU3F1, NES, RGMA, CD3G, NCAPH, STAR, CLEC2A, RASL12, VWA5A, APOBEC3G, HTR1E, WNT9B, ISG20, PTPN13, ACTA1, FOXD3, LILRB1, SLA2, TJP3, CD7, OMP, PCK1, PIK3C2B, LNX1, NOTCH3, CDC25C, EGFR, NQO1, FOXG1, SRY, MASP2, OAS2, PKP3, BEST1, CIDEA, RPH3A, HOOK1, HLA-DQA1, ST8SIA6, NPPC, RIMS1, KIF15, SKA1, SH2D2A, ITGA10, ITGA4, KRT15, TACC3, DLGAP2, NOVA1, KIF18A, APOBEC3F, LRIG1, SIGLEC6, IL1RAPL1, NOX1, MOK, RSAD2, CCL11, CDC45, PLAAT4, ST14, IFI27, IGFBP2, SERPINA10, ADCYAP1R1, CST7, KCND3, GNA15, PSMB10, CLDN19, PKNOX2, HAVCR2, EIF4EBP1, MYL2, LMNB1, PGLYRP4, KCNG1, MLPH, EFNA3, FCN1, ZPBP, SRMS, CXCL11, SERPINA3, PIP, GUCA2B, STAP1, NR2E3, MYH10, NOD2, SPRY4, PHLDA1, RAB6B, MIA, CD5, BPIFB1, LOXL3, ESM1, KCNMB1, CTLA4, CXCL5, GLI2, GATA3, CXCR4, ADRB2, TP63, KIR2DL4, TTR, CD74, ABCB11, SLC5A1, TBXA2R, RUNX1T1, PEX5L, PAWR, CTSB, CTRB1, KLRC2, CENPF, AJUBA, IL1RN, MMP9, CDK3, CCL4, IL24, LTA, VNN2, ELANE, SDC4, SIGLEC9, GADD45B, VAV3, AFF3, FCN2, ABCC8, KIFC1, CMKLR2, GFAP, F9, DAPK2, JAG2, TRIM71, COL4A6, ID1, KHDRBS3, GAD2, ACTC1, FBLN1, EHF, PFKFB1, CRP, ACOT7, MGAT5, SH3BP2, PHKG1, PRG2, SNCA, CDH2, NRG4, DSG3, CD48, P2RX6, MAF, KRTAP4-12, RGN, BTN1A1, PTK2B, MAGED1, KRT19, CD2, CALB2, RAD51, GJA3, FGF1, LEP, KIF20A, GZMA, RGS6, TUBA3C, SKA3, NR1D1, ITPK1, CD4, SFN, SOX10, RGS20, ZC3H12A, WNT6, APOE, CD244, TG, SAA1, CGB5, PTX3, LCK, TJP2, USP2, MYO5A, GHR, FOXA1, JUN, SCIN, FOXP2, HTR4, LTK, CLDN3, CIDEC, NGEF, SEMA3G, CCL18, FGF23, MAP9, MX1, PKMYT1, H1-4, RRAD, FOS, EPPK1, DEGS1, CDC25A, CCR3, SLC6A4, FEN1, WARS1, TIMP1, CAPN3, ANGPT4, FERMT1, FCER2, TYRP1, FGF11, LPA, IL1B, CLEC4C, GNRH1, ALPI, NODAL, ST3GAL4, TCL1A, GNG2, TPP1, PTK6, LGALS1, PLOD3, EPO, BMPR1B, CHST11, RBP4, OLFM3, LZTS1, MAPK13, IL18R1, COL17A1, ERCC6L, CASP5, CHRNB2, ALX4, NEB, TRPC6, BAMBI, CNTN2, GATA4, FASLG, IL38, CDC20, MMP3, SEMA6A, SUMO4, CD63, USP17L2, UGT2B7, KLF8, PTGS1, TAGLN, CTSL, AR, KCNB1, LY6E, DUSP6, LRP2, CASQ2, FBXW7, CCL7, CD5L, OPRL1, IL13, MET, GH1, MUC2, CCL3, FRY, KCNA3, IL20RA, TLR8, DEPDC1, KLRD1, OXT, NPNT, NFIB, MUC16, CEBPD, DISC1, WNT16, EPHA5, HES6, NME2, PBK, TUBA4A, WNT4, DACH1, P2RY1, DSC3, GRIA3, ACE2, SERPINI1, LBX1, SCNN1B, S100P, IL25, MYOC, DPP10, HOXB1, GPHA2, IL21R, CR2, ARHGAP29, GUCA2A, DAPP1, CXCL9, KIR2DL3, KCNH1, AHNAK, GKN2, PIK3AP1, DEFA3, SELPLG, TNNC1, AGR2, GRIK2, SERPINB13, MAD2L1, VAV1, ITGB2, MDK, JUNB, LAMA1, HBZ, CDCA8, CD3D, DSG1, TRPM4, IRX1, TNNT3, GADD45G, GJA1, GDF15, GNG4, GTSE1, VIPR1, ADIPOQ, CD53, LPXN, KLRC1, PLK1, SCEL, PER1, TH, TREM1, FKBP5, TPSAB1, SYT9, BLK, CHST9, ATF3, A1BG, BSG, EPHB3, ITGB3, CD8B, NEFH, PPP1R1B, PRSS3, FBXO43, CDK5R1, NOX4, CEBPA, CAMK1D, E2F1, ITGAD, NLRP10, FCER1A, SH3GL2, F10, TNFSF13B, DGKA, P2RY4, MAFB, IFI6, LOXL4, ZP2, CPEB1, SNCAIP, RXRG, MS4A1, RHAG, AIM2, DHFR, TLR7, LILRB2, BIRC7, DCT, EGLN3, SERPINA5, CHRD, FZD10, MMP7, FOXM1, MAP4K1, PPEF1, SIX1, RASD1, PLAT, KRT1, CR1, ID4, SLC6A2, ASS1, CHRNA5, MS4A2, FCGR2A, IL22RA1, TGM3, STMN1, CALCR, TNFSF4, NEK2, CTNNA2, TLR10, UPK1B, PLEKHB1, TPX2, ASF1B, GNGT1, SPINK5, LMTK3, C1QA, HCN1, PTCRA, FN1, SNX20, FBLN5, CLCA1, TRPV6, CD80, TRPM1, PPM1E, OLIG2, LCP2, SERPINA4, DIAPH3, SRGAP3, CLSPN, SLC6A12, CD38, ADM2, MYL1, NKX2-5, IRF6, MSS51, DLK2, F3, HCN2, SSTR1, CDKN2A, CLDN5, SCN1A, PLOD1, NFKBIA, ETV5, GRHL2, THBD, NLRP1, CCN5, APOA4, PITPNM3, EPHB1, MCF2, CORO1A, ALK, AKAP4, SDCBP, GINS2, KCNAB2, ASCL1, LIPF, MAD2L1BP, IL20RB, CD300LF, DUOX2, OMD, SHC4, PCDHGB1, EYA2, CD79A, CNKSR1, EPCAM, MYH7, TSSK2, TOB1, ERBB2, DES, HERC5, NEUROD2, ZBTB16, LCAT, CLPS, EPHA1, TLX1, TIMD4, CXCR2, RARB, ETV4, CAV3, CST5, NUF2, HSH2D, MARVELD2, HLA-DPA1, FERMT3, MBL2, GINS4, CENPE, LMO1, ABCC2, ZBP1, HLA-G, BCL2L14, STATH, MYBL2, BST2, AXIN2, POU5F1, NKX2-2, MAGI1, H2AC13, EBF1, TRPA1, FHL5, DLG2, KIF23, SH3YL1, DLGAP5, WNT11, ARR3, TSKS, MASP1, IL33R, PLAUR, COL9A3, KIF17, SIGLEC5, HES5, PRKG2, IL2RA, ATRNL1, PLXNA4, MAP3K8, ACKR3, SERPINA1, RORA, CHGB, MC4R, TET2, NPHS2, SYT3, GATA2, RASGRF1, UHRF1, UPP1, COTL1, SLC24A3, BMP10, THRB, HLA-DOA, GRM1, GRM5, BDKRB1, PCDHA1, MPZ, EEF2K, RNF112, GAS6, NCR1, PTGFR, LAMA3, LOXL2, NFKBIZ, STRA6, PPY, AREG, CYBB, COL7A1, TAC3, VSTM2L, CRY2, IL1R2, CCK, CXCL1, CASP14, ITGAX, SH2B3, C4B, GJB1, BFSP2, PSEN2, ACP5, C5AR2, ITGAL, TOP2A, MST1R, PIM1, SPN, CD8A, DUOX1, ITIH4, GPSM3, ARHGEF2, KLF2, PTPRN, LY96, MARCKSL1, CD247, PGC, DOK5, KPNA2, CD86, HMMR, LYZ, LIN7B, CTRC, DCN, ONECUT1, RORC, IDO1, ADAM19, TACR1, MITF, HOPX, DSC1, CD19, GDNF, TNS4, CLDN4, PMEL, STMN2, IL2RG, ARPC1B, GDF1, SH2D1A, CFTR, NRG1, ANXA5, EFS, SLC4A1, PTTG1, LYPD3, WNK4, IFIT2, CTSC, CEL, SFTPD, LILRA4, IL12RB2, NPPA, NDRG2, CCR1, SYT5, TM7SF2, FBLN2, CYP3A4, CDK5R2, SEMA3A, DGKI, SELL, CCNB1, CSPG4, DLL1, ICAM4, TBX21, KRT14, ERRFI1, NTRK2, OPRD1, GJC1, WNT3A, DCX, TNFRSF9, POU2AF1, NR0B1, WNT2B, MUC6, EFNA1, KCNN1, NTS, SLC9A3, ACVR1B, IVL, KEL, TRAT1, MUC20, NXPH1, FGFBP1, TYMS, HNF4G, CTSS, CD180, VTCN1, ETV1, TNC, EDN3, ISG15, SIGLEC10, WNT7B, TGM2, NUP210, PNLIP, NRP2, PIK3CD, IL12B, TNNI2, KLK5, GNB3, CXCL6, NME1, DST, KLRC3, HES1, NPHS1, ADCYAP1, NPY5R, RPE65, FUT2, ABLIM2, UTS2, LTB, TERT, IFIT3, DLGAP1, HOXB7, HJURP, BPI, CD3E, BMP2, PPL, TUBB4A, CKS2, SCN4A, RAB27A, ACP3, F2RL1, UPK1A, SLPI, CA3, TKT, PGR, C3AR1, SPRR1A, CTH, OVGP1, SPTBN2, EREG, CD27, MYO10, PODXL2, TFF1, KCNJ11, EDN1, RNASE4, FCRL4, GP2, WIPF3, CNN1, SND1, RENBP, RAD51AP2, IFNG, MYOD1, EXPH5, JPH2, GNG7, LIN28B, CDK1, CTSV, TUBA1B, SPTA1, BTC, WIPF1, NCAPG, RAD51AP1, BEX1, IL37, KDM7A, FHL1, CITED2, P2RY2, HOXB9, APOC2, AKAP6, CGN, CXCL10, ADCY1, CMA1, HLA-DRB5, KRT7, TP73, KIF4A, JAG1, ACTN3, MAP3K15, FCGR3A, DSP, ORC6, SYN3, ALX1, SERPINB5, INHBB, AIF1, UBD, RHOD, MFAP4, PER2, RAB25, BMP8B, CXADR, IL27RA, PKN1, TBX2, PRSS2, SPC25, CYP3A5, VIP, OSM, TREM2, ANK3, PSMB9, MYOCD, MLANA, PRAME, NCF1, KLF9, STAP2, GRB7, TPSB2, LRPAP1, HEY1, MAPK15, TAC1, BIRC5, EFNB1, CLK1, CDK2, MYT1, FSTL5, LFNG, ODF1, ADH1A, GNAT1, DDC, CDK5, CARD11, CAMKK1, EPS8L1, TUBB3, PDZK1IP1, SASH3, CCDC17, PTPRCAP, ARNT2, SNCG, WNT7A, ATOH1, PTTG2, ACKR4, MELK, TNFRSF4, BCL6, SLAMF1, CALML5, VEPH1, HLA-DPB1, PAK3, CD22, SCG3, RHO, AMY2A, SSTR5, ITGB4, UPK3B, DERL3, CD14, CGB7, CXCL13, GZMB, RHOB, COL11A2, GRIN1, EBI3, S100A1, FGF13, THEMIS, CCL14, PF4, ULK1, NRCAM, SH2D1B, GRIK1, CLDN7, COL9A1, CLCA2, CSF2, MEIS1, DCBLD2, TAT, PAX3, GPR143, IL18, HMCN1, RAC2, IL12RB1, FOSB, IRF4, SDC3, NPPB, CD6, PDZK1, WAS, BUB1, LGALS3BP, GFI1, ZG16B, FANCB, FOSL2, BFSP1, MAD1L1, CSTA, NYX, PIM2, CDC6, SLC26A9, CCNL1, GATA1, FGF10, TPRG1, C1QB, MKI67, PTPRJ, PTGER3, CENPT, FHAD1, E2F3, COL4A5, AURKB, APOB, BMP4, OLR1, GRIK5, WNT10A, CCR8, WT1, CTSG, HR, SLC12A5, FKBP10, RGCC, NTRK3, HAS2, PPP1R1A, PREX1, EFNA2, CGA, CD70, MAP6, EVPL, KHDRBS2, SH3D19, DACH2, SST, SOX2, TYR, CLDN1, GOLM1, FAM13A, SPRR1B, MAG, MME, ZNF281, KLF4, TNFRSF13B, NTF4, PRF1, GUCY2C, SCNN1A, TRIM63, GBA1, TNFSF9, KRT5, ZWINT, LTB4R, GINS1, CDH23, XDH, NCR3, PAEP, MCM10, JUP, ICAM1, MMP1, GPM6B, SLC4A4, SPINT1, AURKA, MCAM, LAD1, CDKN3, NLGN1, PDP1, MMP12, IRX3, EDNRB, NOS1

Column: mmc5.xlsx-STAD-Name
Caption: Supplementary data 5
Genes (427): KCNG3, MMP7, SPAG5, AGER, CLPS, NDC80, TSPYL2, F2R, ITGA10, CCNB2, GPRASP1, CDC20, CHAD, EPCAM, CDK3, ACTA1, ORC6, APOA2, WNT10A, FHL1, FANCA, NTRK3, MTUS2, RBP4, PPP1R14A, GH1, CCNA2, ADCYAP1R1, KCNB1, CNTNAP2, CKAP2, BUB1B, RNF43, WNT11, COL4A5, TG, P2RX2, CEACAM8, GAST, INHBA, MPZ, TRIM63, SCGB1A1, KIF4A, SPP1, VIPR2, RNF112, HRH2, MUC16, PRPH, LMNB1, PPBP, HMGA2, RAP1GAP, NEK2, PGLYRP3, NCAPH, HJURP, CKB, CLDN1, CDH7, LTF, MATN3, DMBX1, RECQL4, IFNG, CCL7, KCNJ11, C4BPA, CDK1, CENPU, MYBPC3, KIF18A, CHRM2, CDCA8, TPO, PBK, WNT2, AIM2, NCAM1, SNRNP70, COL4A6, CENPF, RSPO2, LCN2, HLA-DQA1, IL23R, PGLYRP4, LGR5, RDH12, SIX1, CLDN7, PLA2G2A, CCR4, KRT1, CLDN3, IGFBP6, ECT2, KREMEN2, PER1, FCGR3A, FGF19, TTK, UBD, SERPINB5, GINS1, CENPA, CDX2, NR2E3, APCS, PKMYT1, HLA-DQA2, CRX, TFF3, TNNI3, FGFR4, KIF23, PLK1, LRP8, AURKB, NRXN1, GADD45G, HAND2, GRIK5, ITGA7, FANCB, KCNA5, APBB3, NUF2, CHRNA1, MYBL2, GNGT1, ETV4, FSCN1, NPPA, IL2RA, APOE, RAD51, SAG, KIF20B, ERCC6L, HSPB8, GINS2, PTTG1, F7, VIP, HGFAC, GJB3, H1-5, GRIK2, TP73, ITGA11, MYRIP, DEPDC1, SLC2A4, TNFSF9, PI3, GNB3, LRP2, CFTR, IGFBP1, NXPH1, DKK1, RSPO4, OTX1, CCNF, FOXM1, KIFC1, RSPO1, LIPF, HMX3, TP63, EPHA6, CEL, EPHA5, SLC5A5, TNFRSF11B, NPPB, GABRA1, GRB7, GCM1, CAMK2A, BRCA2, CDH16, EREG, HOXA10, TPH1, HMMR, TNNI3K, MYOC, KIF15, TRIP13, MDK, PTH1R, MCM4, MMP3, BUB1, CNTN2, HSPB2, MYL2, GHR, HOMER2, CCNE1, LHX1, FGF23, AMH, UHRF1, NCAPG, CEP55, ADAMTS12, EXO1, CHEK1, POLQ, GUCY2C, INS, GRIA3, OLFM3, KPNA2, LGR6, ADAM12, CDH17, COMP, GRIA1, MKI67, CRYAB, CDC25C, ADRA1A, ZBTB16, AGT, APOC2, FCN2, PCSK2, MMP13, POPDC3, ERBB2, SCUBE2, EPHA7, F12, COL2A1, SKA3, FGF17, PRKCG, SOX9, HPN, LUM, VTN, CCKAR, IL2RG, PMCH, SCUBE1, SOX10, HLA-DOA, OLR1, APOC1, DLGAP5, DTL, CCL22, GKN2, CXCL10, TICRR, ABCC8, KCNJ15, NTS, H4C3, GADD45B, LMX1B, WDR62, LEP, SHCBP1, PTGER3, KIF11, GINS4, CTSV, MIA, CCL1, KDM5D, GABRR1, FZD2, ASF1B, PPP1R1B, MMP9, HAND1, RRM2, STIL, GZMB, COL1A1, CCKBR, TNFSF11, WNT7B, ASPM, APLNR, MUC13, PAX5, ANGPT4, CDC45, SRRM4, MMP12, EFNA3, GUCA2B, EGF, NUSAP1, ORC1, OTX2, ADAMTS1, MAD2L1, REG4, APELA, ST8SIA3, CDKN2A, KCNJ16, CEACAM6, AURKA, CXCL8, KLK5, HTR1E, KCNG4, CCL18, BIRC5, GHRL, MUC3A, DUOX1, OXT, GTSE1, VCAN, MCM10, F5, GJB2, PNLIP, CAMK2N2, BAMBI, HDC, CDCA5, EYA1, MMP1, ACHE, CCL20, CLDN2, CRP, IGF2, AVPR1B, CAMK2B, MUC7, CA9, TOP2A, CDC25A, CDKN3, RMI2, SFRP1, TPX2, DLX3, EPHB2, MYB, TFAP2A, SKA1, CENPE, PRIMA1, PAX4, PTPRO, NFATC4, BRIP1, MISP, FCGR1A, PTH, CDT1, KIF2C, IL23A, CDX1, CDC6, COL1A2, PSD, CCNB1, CDCA2, BRCA1, ACAN, STRA6, UBE2C, CCR8, NR4A1, F2RL2, NPR1, CXCL5, TNFRSF9, NTRK1, ROS1, ACTC1, BLM, MCM2, PLK4, PRC1, GFAP, GRIN2D, RXRG, HOXC8, H3C12, GRIA2, PAX2, SLC26A9, DKK2, PHOX2A, MUC2, TSHB, CKS2, GJA3, ACTN2, LEF1, CKM, MSLN, KIF20A, F9, MELK, RAD51AP1, TNFRSF11A, TIMP1, FLG, CARD11, MET, APLN, GJB6, INSRR, FOXP3, ELANE, BGN, CLSPN, MAGEA11, CXCL6, PRSS21, FGF22

Column: mmc5.xlsx-THCA-Name
Caption: Supplementary data 5
Genes (274): TP63, GJB2, TTN, FGG, FGB, SERPINB2, TMPRSS6, C8A, SV2B, CCL22, DSC1, FGF19, BMPR1B, LRP4, PRSS2, PMAIP1, DPP4, DCX, E2F1, SORBS1, AMY2A, EPHA7, LRG1, ACP5, MSX1, CDT1, PKDCC, VIPR2, CSF2, CIDEA, SDC4, APOC2, GJB3, HBB, APOE, PKP2, F10, GAD2, CCL18, HES6, CTRB1, DEFA1B, GRIA1, HHIP, FBLN1, PHEX, CALCA, ACTN3, NFASC, MRAP, KCND3, TNFSF11, SCGB1A1, PTCH2, CACNA1S, SERPINA3, SPRR1A, CCND1, TOP2A, MYBPC1, SFTPA1, C1S, ECM1, S100A1, MUC2, DSC2, CCL14, LCN2, ITGA2B, ELANE, SFN, EREG, PRG2, KRT1, MUSK, IHH, PROS1, NELL2, ACTA1, PTH1R, KLK2, GH1, GATA4, GABBR2, MMP8, GAS1, MMP11, SLC6A3, INSRR, AGR2, CIDEC, SFTPA2, HGFAC, CCL7, PROC, FGF17, CXCL5, UHRF1, PAK3, SCG3, VIP, NKX2-5, PCSK1N, CCL13, CCR3, ASCL1, CHGA, PPP1R1B, ADAMTS4, SFTPB, SPINT1, SOST, ACKR2, PTGFR, CFD, MMP3, DSC3, MMP13, ROBO3, DNM1, FOXG1, SLPI, ALK, ITIH4, DAB1, ATP2A1, MRAP2, VIPR1, MMP9, SYN2, EEF1A2, ADAM12, WNT11, CDH4, MMP1, ANXA1, MMP7, CCR8, COL1A1, C1R, PEX5L, KRT27, LRRK2, TSKS, ETV4, HCRTR1, TGFA, F11, TBX5, SRCIN1, GLI1, FN1, SLURP1, FGF10, RELN, NPC2, EPHB3, AOC1, MET, DPP10, PLA2G2A, GP2, MYL2, SERPINA5, DSG1, FGF20, MPO, PRRT2, MUC3A, CCNA1, SHH, RYR1, CTSS, SDC1, PAX9, SLN, COL13A1, HSPB6, LGALS3, GPR37, WIF1, CDKN2A, ICAM4, CTSH, GPC3, CP, GRIK1, DES, FGA, TFPI, REN, MYOC, CCL21, GRIN2B, FGF7, KCNIP2, MDK, KISS1R, TFF3, ASF1B, CDC45, CST5, TSSK2, SERPINA1, ZIC2, RUNX1T1, MYBPC3, ZBTB16, HLA-DQA2, TREM1, GHR, AGTR1, RNF112, SPP1, AMPH, PLA2R1, ANKRD1, RHAG, NEGR1, SYT1, KLK13, PLAU, HBA1, FXYD1, HGF, TAC1, NPPA, SERPINF2, CAMK2N1, KISS1, ACTN2, PCSK1, LAMB3, PGLYRP1, CRP, FGF23, GYPA, TIAM1, ITGA2, ACTC1, KLK5, CNR1, BMP10, PTX3, C1QL1, RASD2, PTH, GABBR1, TRDN, HLA-DQB2, CCL17, PLA2G10, APCS, VIL1, SLC4A1, MEIS1, DEFA3, MMP16, C8B, WNT7A, SERPINA10, CDH2, TIMP1, IGF1, LAMC2, HBG2, FCN2, TENM1, ROS1, HCN4, DCN, CYP3A4, SLIT1, PDGFRA
